Paper: PMC13814606
Source: Rummagene, which extracts columns of genes from supplementary tables. Genes are given as human symbols even where the study used another organism, and not in the table's order.

Column: mmc1.pdf-0-Unnamed_1
Genes (5): AQP1 FZD8 GTSE1 IGL REG1B

Column: mmc1.pdf-2-Gene_Size_1_ERBB2SRP9
Genes (11): ACP1 BRK1 CCNYL1 CCT7 DDOST ITGA6 LAPTM4A MGST3 MXD1 PRDX6 RPS27A

Column: mmc1.pdf-6-Unnamed_7
Genes (19): ALYREF EEF1A1 GAPDH PTMA RPL12 RPL13A RPL14 RPL15 RPS24 RPS6 RPS8 SET STMN1 TMSB10 TMSB4X TPT1 TUBA1B TUBB YBX1
